Source: Rummagene, which extracts columns of genes from supplementary tables. Genes are given as human symbols even where the study used another organism, and not in the table's order.

Genes (12): ABL1, BCR, BRAF, EGFR, ERBB2, FGFR2, FLT1, FLT4, KDR, KIT, MET, SRC
Column: cancers-12-02751.nxml--RTK
Caption: of the intracellular TKD, impairing downstream signal transduction. In EC, RTKs are frequently mutated (**Table 1**)  Mutation frequency of the most relevant RTKs in EC. Data obtained from cbioportal website (https://www.cbioportal.org) based on the following datasets: Endometrial Cancer (MSK) [48], Uterine Corpus Endometrial Carcinoma (TCGA, Firehose Legacy), Uterine Corpus Endometrial Carcinoma ([3], Uterine Corpus Endometrial Carcinoma [49]FGFR2KITMETKDRPDGFRαERBB2EGFRPDGFRβABL1BRAFBCRFLT1FLT4SRC

Paper: PMC7598629
